Paper: PMC11089032
Gene lists read by software from the paper's tables and supplementary files (Rummagene). Names were converted to human gene symbols, whatever the organism studied; row order is not kept.

Column: 12672_2024_Article_1008.nxml-Table_1-Gene
Genes (15): PAM, THBS1, TAGLN, ABL1, RAD51, TPM2, AURKA, APBB1, SPP1, RAD54B, LATS2, TPM1, TPD52L1, BUB1B, KPNA2
